Paper: PMC6078963 (part 6 of 7)
Source: Rummagene, which extracts columns of genes from supplementary tables. Genes are given as human symbols even where the study used another organism, and not in the table's order.

Column: 41467_2018_5311_MOESM6_ESM.xlsx-listcorrel-Anticorrel40
Caption: relevance of the interplay between HLX and metabolic regulation in humans. From the database BloodSpot**3**  Supplementary Data 3
Genes (529): SMC5, EHBP1, TCERG1, ZNF439, ZSCAN25, GLS, CCDC138, ANKRD27, ITGA4, CASP8AP2, ZNF184, OSGEPL1, RIOK2, GPALPP1, ITGB3BP, SMARCC1, BCKDHB, SUV39H2, MTIF2, PDS5A, TYW1, LARP1B, ZNF700, MTPAP, MBTD1, NFYA, DDX18, MATR3, ATP9B, BAG5, GUF1, RBM26, SOS1, ZNF69, GTF3C3, ZNF148, MTR, USP33, ZSCAN26, PRKCI, ARPP19, ITPR2, HAUS6, KLHL20, TOGARAM1, UFM1, CENPC, DPY19L3, GOLGA6L10, TADA1, ZNF518A, MGA, ANKHD1, THADA, H2AZ2, MPHOSPH9, ANKRD17, HLTF, CDK12, TMEM245, GPBP1, RAB3GAP2, RAD18, ZNF234, SCYL2, AP5M1, R3HDM1, POLR3G, AK9, LZTFL1, ZNF813, SYNCRIP, N4BP2L2, PPP1R12A, THUMPD1, SCAF8, ZNF197, TYW5, ARFGEF1, PRRC1, ANGEL2, ZNF611, NAA30, ZNF430, USP14, RPRD1A, RINT1, CDC23, ZNF280D, METTL14, CHD6, RBMX, ZNF493, ZNF549, BMS1, ZKSCAN2, PIK3C3, MRPL30, RNMT, ARID4B, RIC8B, HECTD1, ZNF440, ZNF322, WDR36, INTS2, KCNIP4, G3BP1, TAF9B, ERCC8, REV3L, TRPM7, CDK19, THAP5, EFCAB13, TRIM24, CCDC66, SETD5, TRIP11, CEP57L1, XPO1, GXYLT1, ZKSCAN8, DDX6, AP1AR, EIF3J, ZNF136, SLC25A46, FBXO28, DDX52, SMARCAD1, ZNF510, SLC26A2, ZNF37A, PIGN, SLC35A3, MAPDA, ZNF320, ZNF45, METTL2B, USP37, LYSMD3, ZNF491, IBTK, IFT74, SENP5, NCBP2, MACF1, KIZ, BLOC1S5, ERGIC2, REST, ZNF33A, RUFY2, ABL2, RIF1, ZNF468, UTP15, RBM27, FASTKD2, ZNF605, BKGD, PIKFYVE, FXR1, LARP1, GALNT1, ATRX, MTREX, FBXO22, GTPBP10, CASD1, ARB2A, GOLGA4, ZNF182, CRNKL1, TXNRD1, SELENOI, DDX46, RPS6KB1, WRN, BDP1, ZNF227, ORC2, REV1, ZNF35, SUCO, SECISBP2L, TARS3, DHX40, ZNF443, ANKIB1, DCAF17, ZC3H13, STK26, FKTN, MRPL19, KRIT1, METTL2A, ASNSD1, TOPORS, BLZF1, CSNK1G1, CRIPT, COG6, BRD10, TNRC6A, TRAPPC6B, ZNF84, UGGT1, TUBD1, RABEP1, GPBP1L1, ZNF638, ZBTB1, JADE1, METTL4, BPTF, JARID2, PRP4K, FAM217B, CEP162, NUP43, MYNN, PTGR3, ETAA1, ODR4, ANKAR, TRMT1L, CEP76, ARMC1, KLHDC10, TOMM70, ARMC8, DCAF6, SRFBP1, ZMYM1, USO1, CHD9, NUP133, NAPEPLD, ESCO1, RAD50, APPBP2, MED13, GABPA, TLK1, RYBP, NUDT13, DCUN1D1, PALS1, LARS1, PUS7L, MIMS1, NUDT21, SMAD2, CPAP, DHX36, SP4, TRIM33, ZFP1, ZNF559, THOC2, ZNF799, NUBPL, ELF2, SREK1IP1, SKIC3, SMARCAL1, EPM2AIP1, ZSCAN21, MTFR1, CREB1, ZNF680, RFX7, SS18, SBNO1, ZNF480, OPA1, CEP57, ZBTB35, ARSK, NOL8, ZNF248, TBC1D32, PARG, GKAP1, PHOSPHO2, GIGYF2, AGGF1, ALG6, CPLANE1, MIGA1, PHIP, MIER3, ZHX1, PREPL, ZNF85, SPICE1, TASOR, CTDSPL2, CCP110, ZNF22, TYW3, AFF4, ZNF770, MYO9A, MPHOSPH10, GCC2, SCAF11, ARMCX3, MIB1, DNAJC16, TEFM, AFG1L, NADK2, RAD17, PHAX, MBTPS2, RPAP2, RBAK, LYRM7, PCBD2, ZNF587, SENP6, RBM28, CDK6, CEP97, ZNF566, CEP290, KDM5B, ZNF138, HIBCH, EXOC6, RCN2, METTL8, TNKS, ZNF569, CAAP1, PRKRA, TRMT13, DCAF10, ZNF765, PTCD3, SLC25A36, ATG12, RALGPS2, GOPC, KLHL28, ZNF146, ACOT13, SPDYE3, UTP14C, CCAR1, CANX, ZMYM2, MFAP3, SEPSECS, AKAP9, TMEM106B, ATAD1, PBRM1, PPP4R2, HELQ, EPC2, ZNF268, LARP4, SLC35F5, MED21, CLASP1, KIAA1143, LMAN1, ZRANB3, MAGT1, STAU2, GSPT1, ZNF562, UBN2, POT1, SLC39A8, KRABD5, TOP2B, MAN1A2, RBM41, PHF6, ZMYM4, HDHD2, CDKN2AIP, PDCD4, RBM12, DPP8, RBM48, RRP15, TSN, GPAM, CLINT1, L2HGDH, CNOT6, ZNF433, SASS6, PPP4R3B, ACADSB, ICE2, ZNF630, IREB2, CEP120, NAA15, TTC33, C5orf24, CEP63, SCAMP1, FNDC3A, VMA21, NFAT5, POGLUT1, U2SURP, ZCCHC4, ZNF660, PIK3CB, ZMYM5, PLA2G12A, TDRD3, FRA10AC1, ZNF708, ZNF431, ZNF43, FAM13B, FAM20B, FYTTD1, SIN3A, ZNF429, CNOT10, GOLGB1, ZNF273, ZNF12, ZNF791, ZNF92, SUZ12, NIPAL3, GOLPH3L, CKAP2, TPP2, ZNF253, PUM2, SLMAP, SMAD4, ZFP14, ESF1, NUP107, THOC1, PMPCB, PMS1, PIBF1, DBT, FANCM, SPAST, AGL, TTC19, SLC30A6, UBR1, SMIM8, TCAIM, TRNT1, PCNX4, CEP83, ZCCHC10, MRPL42, ST13, VKORC1L1, RPGRIP1L, UBA5, ZNF451, SLC30A9, ALDH5A1, SRBD1, ZNF649, ZNF624, INTS13, TM7SF3, ZNF24, ATP2C1, MED1, ZNF567, PDCL, DLG1, SPDYE8, LIAS, ZKSCAN1, CAND1, CDC5L, MSH2, RABGAP1L, URI1, PCM1, XPOT, ZNF527, KIAA1586, PEX1, ARL1, ZC3H14, AFG2A, CNOT4, TMTC3, ANKMY2, ZNF445, MLLT10, KIAA0586, IRAK1BP1, APOOL, CASP6, SCRN3, CEP192, KRR1, ZNF546, FRYL, SLC60A2, ZBTB24, UBXN4, GOSR1, GMCL1, CCNC, SAXO6, STX17, UBA6, SMAD5, YLPM1, METTL15, THAP9, SLC30A7, EXOC5

Column: 41467_2018_5311_MOESM4_ESM.xlsx-deg_48_HoursKD-mgi_database_human_gene
Caption: function in hematopoiesis, we performed RNA-Seq on FACS-sorted endothelial cells from fli:hHLXOE (fli:kaede) and hlx**1**  Supplementary Data 1
Genes (1241): PLA2G4A, CILP2, PIGG, SLC9A1, ABCF3, GSTZ1, TAGLN, PCDH11X, ANKRD29, ATP1B2, GATA5, MMP2, HAS2, CEP97, ENPP5, SLC16A13, LMTK1, RXRB, TAT, FAM149A, NANP, LRP2, STRA6, NOMO3, ATG4C, MAF1, MND1, GAREM1, MYL7, CLEC19A, PLOD2, SCRIB, HHATL, PLAC8L1, PHLDA2, DAG1, DSP, NPNT, ZBTB20, TARS1, NELFA, TTC36, IMMP2L, ZUP1, RPL28, KAT2A, DEGS2, RAB9A, NSG2, CDKN3, SURF6, GLRX2, RASGRP1, SLC18B1, FBXO32, CEBPD, MBLAC1, POMGNT1, DHX58, UTP25, PRDM12, OXNAD1, DNAJB6, GUF1, NAA25, PHKA2, MOGAT3, SKI, XDH, E2F8, EFNB1, OLFML3, CA13, SLC25A47, ADGRV1, CADM2, SLC29A1, CHAD, SEMA7A, MTERF1, CDH6, EGR2, YRDC, UBALD2, GGH, EED, PLEKHB2, MKRN1, IARS1, KDR, PFKL, MOGAT1, EDARADD, HSPG2, PRPF6, MON1A, MRRF, TMEFF2, EPOR, NEK8, AGMO, PTRH1, PDHX, THNSL1, NF2, ADGRA1, ACBD7, SPNS3, GATA1, KDSR, CXADR, MDM4, BCL11A, SNX15, RARS1, TTLL12, PUS1, GAB2, LDLR, MPPED2, DLGAP4, COLGALT2, PDGFB, RSF1, DNAJC21, TBX18, PGLYRP1, RAB33B, CYP27C1, EMC1, ATP1A2, DRAM1, ANOS1, GMNN, ELP4, VIRMA, TBCEL, TSPAN11, GNG10, DLAT, WDR36, ZAR1, NIBAN2, MMP15, MAP1LC3B, EEF2KMT, HAS3, SMG1, CDK8, ABCD4, PRKAB1, SLC16A1, KIF16B, TTC27, HGH1, DIO1, NOC3L, TCIM, ARHGEF37, TIMM23, PI4K2A, NRG2, PRDX2, TAPBPL, EPS15L1, ATCAY, NOL11, HOXD3, RGS1, ACKR3, POLR1C, OCIAD2, ABHD4, BCAS3, ABCA1, CHRD, DHX9, KXD1, LYRM1, MIPEP, LUM, SAXO2, ROGDI, BLVRB, SLC4A2, ADD2, PLXDC2, VARS2, QSOX2, CLDN23, B2M, SLC29A2, NUP205, GPC6, SDF2L1, RPL18, RHOBTB2, PARVB, CCDC120, TSEN2, DDX20, C9orf78, PDCD4, CEP15, ISM1, DPF3, ECE1, HMGB2, DOHH, CSPG4, ANXA2, MYOM2, PYROXD1, LCP2, OSR2, DMGDH, METTL21A, IDE, GPR19, BATF3, SPON2, MKNK1, MYL10, ALDH1A2, ABCA5, CERK, CDC42EP3, RRS1, MYOC, FTH1, FIGN, CDH8, POLR3E, RPL36A, SFRP1, DECR1, WDR3, SLC40A1, MTO1, NAT10, SLC6A4, COL9A3, ENOSF1, TF, TMEM187, PSME2, PTGIS, SLC14A2, JADE3, NDRG2, ZBTB37, PRR5, HHAT, FBXO8, NUFIP1, CDKN2D, CCNG2, IGF2R, SLC33A1, SERPINF1, TP53INP1, CYTH4, SCN4B, LOXL1, IFRD2, HNF1B, COL11A1, NT5DC1, WDR43, MED18, TMEM182, IRF2, UNC13A, P2RY10, NOP58, PUS7, CACNG1, TNFAIP6, TUSC2, CHAC1, TESK2, ZIC2, MRPL58, ADO, MRTO4, WRNIP1, ANKZF1, PLCL2, MRPL2, AFMID, C4B, NTHL1, WDR73, CMBL, GLRX, ARHGAP12, GMDS, FOCAD, PDCD11, VPS37B, TNRC6C, RC3H2, PAMR1, IGDCC3, CAVIN4, BAHCC1, NRP2, POP4, IKZF1, AMY2A, CDH15, TIMM50, CASTOR2, CYB5R1, PKP4, RRP7A, BCAM, FGFR4, ERO1B, CAMKK1, JPH2, RTN4IP1, DHX30, SOST, SDAD1, CYGB, FN1, ANKRD50, PLCXD3, TRIM2, STS, SNED1, ALDH3A2, CLUH, BLOC1S6, HEBP2, DPH6, MPL, CALR, EXTL2, DYSF, PDF, PPP1R21, POLR3D, ITGA6, THUMPD3, SC5D, MOSPD1, IGLON5, RGS18, PTPRE, TBC1D2B, POLG2, BTAF1, SLC12A2, TMEM67, FBXL8, ARHGAP35, P2RX7, CFAP65, PDE12, DDX17, ELP3, COL9A1, SARS2, IL10RB, TMEM161A, SLC25A27, TBL3, CYB561A3, NUP210, GM2A, RBM10, PRMT3, KLHL24, THYN1, TARBP1, RBM38, HK2, COL9A2, COL14A1, BRF1, TENM4, FGF20, LEPR, FHL1, SLC10A2, EIF2B5, NRP1, MACO1, CREB3L1, SLC2A14, MEGF10, DPT, LAMTOR1, PCGF1, TPRA1, L3MBTL3, PLPP7, RTN4RL2, BROX, FASTK, PRELP, EAF1, IP6K1, SOX10, N4BP1, GSDME, SULF2, TTPA, GFPT2, GLYCTK, TMEM260, APAF1, PTER, UPB1, CYTH3, RPP25L, DNPH1, TP53, NIPA1, TNFAIP2, ATP13A1, CTTN, HEATR3, RDM1, PTX3, TJP2, AARS2, MMACHC, KCNJ1, USP40, PSTPIP2, REN, RNF26, ANGPTL7, VGLL2, PRMT7, TMEM14C, CLU, ZC3H7A, PGM2L1, CDKN1B, TSPO, ELAC2, HMGCR, TRMT13, UBLCP1, TMOD4, CRIP3, WNT2B, ELP1, TPMT, PRMT5, TOX2, CDADC1, TTC21B, ABHD10, TMEM223, MVK, RBM34, YPEL4, SIK1, TMEM168, OSER1, RAF1, QPCT, ING5, CREG2, MAP3K5, SNX10, NFXL1, MST1, CCNI, KCNK6, ITGA11, HOXC11, CKM, PTGS1, TRMT1, ANKRD11, LNX1, PRCP, PRSS12, SHISA4, METTL18, MCAT, LAMC1, DPYSL5, STAR, E4F1, SEH1L, APLP2, MYF5, RRN3, ATRIP, EHMT2, GRK6, CMIP, SULT1C4, ASPN, ENTREP2, ASIC1, SMUG1, GABARAPL1, ANGPTL3, PTCHD4, RPL37A, SEMA3G, FAXDC2, SLC23A2, ISCA2, STAMBPL1, OSCP1, GPR18, SLC9A6, CA6, GABARAP, WNT5B, CLYBL, CIPC, LENG8, PTPRF, FXR2, ABT1, TRIM55, PAK1IP1, SNAP91, CDH17, SOCS1, TNFSF10, HVCN1, USP13, DDX19A, TWIST2, DUS4L, NCF1, MXD3, MTHFD1L, TRMT61B, GCNT4, TRMT6, MAPK9, HHIP, EPSTI1, SLC5A9, PCMTD1, RDH10, RARS2, PTPN12, CSRNP2, ALKBH8, PIK3R6, CUX1, SIRT5, MYB, TAGAP, UCP2, DNAJC10, PSME1, FBXO25, PLXNB2, B3GNT3, STAB2, INPP4B, STXBP3, PAX3, ECSIT, FAHD1, PXMP2, CLCF1, CTHRC1, FLI1, ADRA2A, NSUN5, CAV2, HLCS, FIS1, IGSF3, PRMT6, SLBP, SORBS2, METTL9, SGSM2, MTFR1L, MTTP, DDX54, FHL2, NRDC, LENG9, DARS2, GBP1, RTCB, WDR75, GPNMB, DPEP3, GNL2, LAMA5, SLC7A1, DHX37, TTC8, PLA2G15, C1QTNF1, NR4A1, ZBTB44, WDR54, KAT2B, DDX31, TRAF3, STEAP4, RIOK2, LYN, SLC2A12, EOMES, CDNF, MXD4, IPO13, HPDL, GPR157, TBC1D19, CLCN2, EMILIN2, SEMA3C, LRPPRC, SKIC3, EPRS1, HEATR1, CCDC80, COL5A2, SCX, COPZ2, TNFAIP3, DHRS7B, ARFGAP1, FAM241A, NMD3, MSRA, ESF1, ALDOB, MYBL1, NRBF2, SH2D3C, RGS14, UNCX, FBLN5, C1QTNF12, SELENOP, TTN, PSTK, RD3, LIPT2, CASQ2, TMEM35A, WAS, HNF4A, NAA15, COL11A2, NHSL2, ISCA1, PCDH19, CABP2, CDKAL1, CXCL14, PDGFC, ZFAND2B, AGK, DNMT3B, STX2, NUDT17, DCP2, KCNJ2, SHKBP1, TFEC, JMJD6, FOXJ1, RPL13, PUSL1, INTS5, MYLIP, TRMT5, INS, RMP64, OGFOD1, ELOVL7, PPP4R1, ADPRM, HSD11B1L, CAD, BNC1, ARL4C, C6, PARP4, PIK3IP1, TRMT2A, CLDN11, UTP4, TGS1, DHRS3, SNX30, RAB12, PSPH, TRIO, HSPB7, RNF146, PANK2, FREM1, LMO2, SRD5A1, PCSK1, RPUSD2, SFXN1, FST, NFATC2, DDX27, GAA, LAP3, SLC43A3, BCAN, TMEM120B, SESN3, CYTIP, GCN1, SMYD2, TMEM161B, HEPACAM2, MLF1, FAAP100, SLC4A4, DTWD1, ZFAND5, SAAL1, ANXA1, SMYD5, PLCG1, HOXB8, LAMB1, ADCK1, PRKG1, SLIT2, SGSH, RAB38, HSD17B2, EXOSC5, BTBD9, MYOF, HSPB1, CHMP4B, HMCN1, CACNA1B, NXNL2, C3, PELI3, IMP4, SHH, RRAS2, PELI1, GPC1, CACYBP, POLR1B, RPAP2, PRMT2, POLR1H, CILP, EPB41L4A, RAD17, TIPE2, LYG2, ETHE1, SHISAL1, SP8, APOA1, RALA, NUP155, OBSCN, EMSY, NGEF, DCUN1D2, GSN, BBS7, NDUFAF7, IRF4, METTL15, CCDC92, SLC38A2, MMP11, BGN, EPX, MYOG, RRP1B, FAM78A, FLRT3, CLDND1, KLF5, BACH2, PFDN2, GCG, PITRM1, LIMD1, TCP11L2, LAMA4, PACS2, GSPT1, PTCD3, POMT1, TMEM186, ADAMTS1, STMN1, LNX2, NOAZFP, NOTUM, TONSL, TPST2, RRP9, ITGB7, MTG1, LEMD3, ALDH9A1, PCBP4, RAD51AP1, MOXD1, PHB1, PDK4, KANK1, TASOR, GPC4, IPPK, GREM2, AQP3, KIF7, CREG1, HAND2, CFL2, PDIA3, DDX10, PUM3, MDM2, CAMSAP1, PDK2, IL2RG, OAF, AACS, CPAMD8, TNMD, CASP9, CARNMT1, ALDH1L1, USH1C, MORC2, EMILIN1, JPT1, C2CD4C, NMT2, ZDHHC7, PDE7A, RND2, CYB5R2, C8orf76, TIMM8A, ATXN7L3, APCDD1L, NSRP1, FSTL3, OVOL1, PUS3, IGFBP3, UTP20, EGF, CYP26C1, AMT, ALKBH6, BCS1L, CYYR1, RPS27L, CTPS1, NDRG1, C6orf62, INSIG1, YARS1, ZNF385A, MUSK, MMAA, MRPL46, TMEM38A, IRF7, SEC61B, ARRDC2, DNAJB4, PSMB8, WDR12, TLCD3B, DLX3, C2CD2, ATG9A, POP5, ADAMTS8, ASL, ZBTB41, CEP55, CMC2, VHL, GPR63, PHLDA3, ADAT3, RPL35, LRP1, NCF4, CHRNG, FAN1, PDCD6, ANXA13, MXRA5, MMP8, NPC2, SLC25A43, RPL6, ACTA2, PTCH1, SRPX2, GEMIN5, THSD1, COG4, PLPPR5, RPL39, BDNF, C3orf38, PPOX, UTP23, ALAS2, DMRT2, COL2A1, FERMT3, DCLRE1C, MXI1, HPD, SLIT3, HEMK1, DIMT1, KCTD13, NRM, GMPR, NALF1, F5, EN1, PDZRN4, PARP3, PSMB10, CYB5R4, HEATR5B, SRRD, COL8A1, ADA2, ID1, TSHZ3, FLNC, HSBP1, APOD, TMEM242, ACER2, TRABD2A, OPTC, AQP12B, ACTC1, TMEM184A, CPA6, HMGN3, CASS4, TMPPE, COL22A1, LRRN1, HTRA3, SLC35C1, MET, LAMB2, PDLIM7, POLR3B, GTPBP2, MTR, KERA, RHBDD1, CNOT7, GPR183, DEDD2, GNG2, TNPO3, SMYD1, SSUH2, CRTAP, MPV17L2, NTN1, NCBP3, ANO6, SIPA1L3, ACOX3, THBS1, ADA, MGLL, NUDT6, ABCD3, GLIPR2, KIFC3, WARS2, NAB1, PAG1, RASSF5, THOC5, QRSL1, GATB, NKX3-2, VIPR1, ACTR5, SEC24A, FBXW4, NEK2, MUL1, IQSEC2, ABHD3, LTBP3, METAP1, RPL10A, POPDC1, FGF3, RPAP1, ACKR4, SASH3, BTK, DHTKD1, VMP1, XPO4, CCNG1, PRMT9, HMOX1, RUMY1, NR2C2AP, ARPC5L, NDUFAF6, CHRND, KDM4C, ANO1, WIF1, CPEB1, CFH, H2AC21, RUFY2, ENKUR, EIF4EBP3, PLEKHG4, TRIT1, PHAF1, DNAJC3, ATP2A1, MAP3K8, APBB2, PES1, NT5DC2, SPEF2, RBL2, MYO6, POLR1A, TENT5C, LEF1, CYP51A1, AFG2B, PHYHIPL, PHLDB1, KLF11, PPP2R3C, WDR45, ID3, DOCK5, TTYH2, RSPO1, RPP40, ADRB1, GATM, MAP1LC3A, ABCC4, TCN2, IPO4, SEMA3E, NSA2, PI15, FAM110D, ASCC3, AUTS2, LARS1, CASQ1, WDR89, KRT18, GTF3A, RRM2, RRP12, ASB15, VANGL1, RAB40B, SLC46A3, TRMT44, TMEM256, TMPRSS4, AK4, HOXD11, EIF2D, UTP3, KLHL40, MYOD1, CDK16, DDX55, GPX1, LRRC20, IPO8, EGR3, PHLPP2, NOM1, POLR3H, ANXA6, TTC4, TCAP, ORC3, SCUBE1, PLAU, RGS4, EPHA4, SDF2, ITGA10, KATNBL1, TSR1, KRT84, ATPAF2, ANKRD16, ECHDC2, SLC25A39, PLTP, SLC5A8, ASPM, YPEL5, PMPCA, AATF, ERAP1, NPAS4, ASPNAT, KDM5A, NTPCR, FJX1, MRPS23, THEM6, SGK2, CZIB, MTHFR, NOP9, TES, MOCS3, MPHOSPH10, CDK6, TLE5, CBFA2T3, RIOK1, MGST1, RFX4, DBX1, PKP3, NELL2, RPL37, TPBGL, TMBIM1, SKA1, ABCF1, NOL10, IDH3G, DNAJC24, PALLD, CEBPZ, PRR5L, GOT2, RPS9, FABP7, FOXA1, CPED1, IRAK3, CFLAR, MEGF6, SEMA3D, MRPL49, POLR3GL, FBXO7, PIP5K1B, MEOX1, NOC2L, CUTC, CAPN5, ACSL4, CHMP2A, RPAP3, STAT1, MKS1, CLIP2, SLC2A1, NRROS, GLCCI1, UGGT2, HBP1, COX6B1, HTR2B, RLIG1, ELMO3, RNF10, XPOT, ARSI, DNAAF9, RASGRP3, BAG3, FITM1, CREBRF, RNF103, CRLS1, UACA, OLFML2A, FBXL3, PHOSPHO2, CHORDC1, MSTO1, BMS1, NLE1, B3GNT2, ITGA4, CCR9, PAPPA, MPRIP, FLOT1, HECA, AGAP2, RBM41, GPD1, UTP18, PCDH1, ABTB1, TTI1, ANKRD37, SOSTDC1, ANKRD1, TMEM86A, UTP11, FBLN2

Column: 41467_2018_5311_MOESM9_ESM.xlsx-PPARD_CHIP_vs_RNA_CD34-PPARD_macrophages_Vs_RNA_CD34_OE_DEGs
Caption: cells to form colonies in CFU assays was partially rescued by a PPARδ agonist (L1**6**)  Supplementary Data 6
Genes (401): LEO1, IQCH, MAP2K1, NSMCE2, KAZN, NUDCD1, SIPA1L2, SLC47A1, LIPA, NEURL4, NOTCH2, PIK3CD, TRIM35, ACAA2, SRCAP, RBSN, ZNF217, EXOC6, SPNS3, SEL1L, FRMD3, QTMAN, C3, HBEGF, GK3, PHAF1, TRIM38, PLIN2, TXNL1, PPARG, LDHA, DOCK2, MKI67, CPT1A, KDM3A, ABCB10, BRWD1, EXO1, KLF10, TEX264, NUBPL, ABR, ADAM17, PHLDB3, NCEH1, DLK1, AGPAT4, IFNGR1, MGLL, ADAM10, RPS4X, PSMA1, POLD3, PPM1L, CDK11A, CWF19L2, CACNB1, RNASE1, SAMD4A, FTH1, NLRC5, STON2, ISCA1, LCLAT1, RAF1, APH1B, HSD17B12, CD36, TXNIP, MAP2K2, DCP2, GPR180, EHD1, TLK1, DTWD2, KLHL6, GSG1, CD300C, CD52, CD300A, N4BP2L1, ARHGEF33, CPT1B, FLT3, LRRK1, RNF19A, ARAP1, TRDMT1, ARL9, BCAR3, MTERF1, NPTN, NCKAP1, RNF13, HGD, DOCK11, FPR1, ZNF444, DAPK1, PEX14, CDH23, APOC1, PPP1CC, CISD2, NUDT13, PSMA7, MS4A4A, NT5M, SMAD4, TBC1D8, CIAO3, RASGRP1, COQ5, ZFHX3, ROCK2, ARHGEF2, LPP, RTN1, ACSL3, DPP4, PTGFRN, RUNX1, CCL3, ELOVL5, CLIP1, YARS2, TLR1, TAF5, ASTN2, AKAP13, SDCBP, NET1, SLC31A2, TSC22D2, HSP90B1, PTPN1, KCNA3, SRP68, BCCIP, PC, GSDMD, NUP214, SPG7, SECISBP2L, RBFOX2, XYLT1, HIKESHI, NANOS1, NSD2, SGMS1, RTN4, ACSL1, PPP1R12A, BCAT2, ACACB, DNAJC19, CCDC15, ASXL2, CRPPA, AP2A1, FCGRT, MYO18A, CASS4, WDFY2, PSMB6, ZNF569, DNAJA2, IL12A, APLP2, UTP25, HDGF, SCAF1, CIITA, FGR, UBQLN2, NBN, TMEM150B, HIF1A, GEMIN6, ERI1, ETFDH, STMN1, ECE1, RNF122, PLEKHO1, ABTB3, FCGR2A, TMEM127, FNIP2, PNPLA6, PTPRM, CCDC92, GTSF1, IGF1R, CLIP2, SEMA3C, SLC15A3, GNAQ, RNF144B, MBP, DICER1, COQ2, ELMO2, TBC1D14, AUTS2, CUL2, RAPGEF6, USP10, LCP1, TGM2, CXorf38, ACP3, ECH1, CLSTN1, PRR14, EEF1AKMT3, ESRRA, TSPAN15, CYB5R4, MACF1, PIGA, DR1, PIBF1, AKAP19, UBXN2B, SLC6A6, TMCC3, UNC93B1, GGCX, HDAC9, SMG9, SAMHD1, STT3B, TMTC3, BPNT1, DNAI7, C17orf67, SRGN, GALM, ANXA1, PRMT7, P2RY14, RPL11, PDE4B, DOP1A, IFNAR2, NCLN, SMG6, TMBIM1, NUCKS1, C12orf75, FNDC3B, TBK1, ASAH1, GPAM, ZZEF1, THUMPD2, RRN3, OAS3, SLC39A7, EIF2AK3, PEX19, CD2AP, RCAN1, SLC39A8, GLG1, ZNHIT6, GRAMD1A, LRRC8D, C19orf53, RREB1, C1orf162, MCL1, ETFA, DAZAP1, ATAD5, IFT54, PIP4K2A, NIBAN2, RNF144A, STIM1, ACADS, HSD17B4, SCARB1, PAX8, TOMM7, TNPO3, CAT, ACADVL, GPR137, ADAMDEC1, CNTLN, DENND4C, BANK1, CALR, STAT6, MYO9B, BAZ1A, ATL1, HADHB, AK3, EP400, TSPAN14, CHD5, CEP152, NACA, TMEM91, PATL2, SNX24, UCP3, DLAT, PLAC8, CDC27, NCOA5, RERE, F8, CLCC1, MCUB, TLE1, MECOM, ELK3, TDP2, ZBTB20, VOPP1, SPSB2, IPCEF1, CDK8, RYK, MFSD1, SLC25A25, DUSP10, MMD, KIF14, STK38L, RAD52, KCNAB2, ANKRD36, SLCO4C1, TRIM25, PPT1, DLGAP1, ADA2, HPS5, DNAH17, RPTOR, NLRC4, PRKCH, MACC1, SLC25A20, CDK5RAP2, PDK1, ERP44, S100Z, RASGEF1B, PPP1R15B, MAFF, AAK1, PLA2G6, ELF1, TG, BMP6, XRCC5, UBASH3B, CSK, ZMAT2, DIXDC1, RARA, FAM20C, ZDHHC19, ZNF668, STXBP2, ELOVL1, PRRG1, HMOX1, RAP1B, EED, KLF13, PCNX1, ATP11B, NR1H3, SPART, TMEM135, POLR2B, TOR1AIP1, ETFB, FOS, DROSHA, NF1, C1orf52, TBL2, TPST1, ERN1, ARHGEF3, IL21R, ATXN1, NCOA3, HSPBAP1, PRAG1, MLLT10, SFT2D1, PICALM

Column: 41467_2018_5311_MOESM9_ESM.xlsx-PPARD_CHIP_vs_RNA_CD34-PPARD_macrophages_Vs_RNA_CD34_KD_DEGs
Caption: cells to form colonies in CFU assays was partially rescued by a PPARδ agonist (L1**6**)  Supplementary Data 6
Genes (383): TTI2, RNASE1, PNPLA3, CNIH1, MAP3K7CL, PDE4B, NCKAP1, ATAD5, IFNGR1, CEP112, SLC25A20, OAS3, PSMB6, RASSF8, RUFY4, AAK1, TMEM135, ELMO2, ERI1, CRY2, PHLDB3, CCSER1, SQSTM1, PRRG1, ZBTB20, IFT54, NPTN, PAX8, SAMD4A, DNAI7, LONRF3, FAM20C, C17orf67, PEX19, AKAP19, RNF122, PLA2G6, GNAQ, ACSL1, PATL2, RCAN1, ANXA5, GNAS, DR1, ATXN1, PIGA, ACADVL, NBN, PHACTR1, TOMM7, CIITA, FLT3, RASGEF1B, FOS, DUSP10, CPT1B, DAZAP1, ARHGAP22, ASTN2, MS4A4A, TRIM25, ARID3B, SH3BP5, NSMCE2, HEBP1, LPP, SMCO4, TXNL1, STT3B, AGPAT4, FAM227B, STMN1, TBL2, PNPLA6, UBE2R2, SDCBP, BMP6, N4BP2L1, NLRC4, RAB42, ALOX5AP, ZFHX3, RAPGEF1, PRKCH, PLAAT3, SLC39A11, CUL2, PRDX1, ERP44, TIAM2, CHD5, PLAC8, TLE3, HMOX1, XRCC5, HIKESHI, ETFDH, TRAF3IP2, ATL1, POLR2B, AUTS2, STON2, CPT1A, SLC39A8, LCP1, IRF8, GPR137, DCP2, SGK3, CDH23, SLC5A6, ARHGEF3, GSDMD, TRIM38, ANXA1, TMCC3, TMED9, LRRFIP1, EIF2AK3, MCUB, CIAO3, ZFC3H1, AP2A1, LITAF, LRRC8D, STXBP2, PTMA, PIK3CD, IK, EMC8, CD52, NR1H3, DNAJC19, ABCG1, GTSF1, IGF1R, BANK1, CFAP161, FPR1, SIPA1L2, DOCK11, NEURL4, SAT1, SCAF1, TADA3, NCOA3, TPST1, FRMD3, GPAM, TLE1, CWF19L2, TMEM170B, SNX24, PPT1, ACSL3, DTWD2, MAP2K2, DLGAP1, FGR, TDP2, AK9, ETFA, SLC22A5, SPG7, ZNF724, KLF13, SLC31A2, RASGRP1, ELOVL5, APOO, CISD2, ECH1, ZNF444, NCLN, MLLT10, SPART, MGLL, CLIP1, RNF115, UCP3, TMEM91, ECE1, ARAP1, LEO1, IFRD1, CLIP2, YARS2, NIBAN2, VOPP1, MACC1, CAT, IQSEC1, KIAA0232, SERPINB1, ZNF366, SAMHD1, SLCO4C1, GGCX, ACAA2, RYK, STAT6, RARA, HADHB, NLRC5, FNDC3B, MAP2, C1orf162, MRPL46, SPON1, CCDC69, SRGN, GDI2, RNF144B, INIP, PSMA1, COQ5, CCDC15, MLXIP, NACA, MAFF, PEX14, ZZEF1, C12orf75, SFT2D1, TSC22D2, ELP3, ZMAT2, MFSD1, MYO9B, PRMT7, TMEM150B, NUDCD1, SMG9, TNPO3, ZDHHC19, DOCK2, TBC1D14, CD163L1, PTPRM, CTNNBL1, C19orf53, SLC25A25, CACNB1, APLP2, TASL, HDAC9, NUDT13, TNFAIP3, PIBF1, ELF1, APOC1, FNIP2, KAZN, PHAF1, RREB1, RNF19A, NUDT9, EP400, CYB5R4, STIM1, CNTLN, IFNAR2, PLIN2, MOB3B, ATP11B, ELK3, RAPGEF6, SRCAP, SPIRE1, PRPF4, CSK, RNF13, ASAH1, ACACB, AK3, RTN4, NCEH1, PLD1, TBXAS1, PPM1L, ARHGEF2, EEPD1, CXorf38, FTH1, TLR4, LRRIQ4, GSAP, TSPAN15, ARL9, NT5M, FKTN, HTR1F, HIF1A, SMG6, MECOM, GRAMD1A, SEMA3C, ACP3, COQ2, TNS3, SECISBP2L, TMBIM1, DCSTAMP, HSD17B12, P2RY14, CREB5, PRR14, WDFY2, KCNAB2, ARHGAP26, MPC1, FAM13A, CRLS1, LRRK1, TEX264, DIXDC1, UBQLN2, PLTP, TG, GK3, MYO18A, CEP152, TLR1, F8, CCL3, DLK1, NSD2, PPP1CC, SLC39A7, TRIM35, HSD17B4, PPARG, TRDMT1, UNC93B1, PSMA7, FOCAD, CDK5RAP2, RAD52, BCCIP, HBEGF, SLC47A1, SMIM15, ADAMDEC1, LIPA, ZSWIM9, CDK11A, DNAH17, MKI67, DPP4, RPTOR, RERE, KLF10, UBXN2B, PC, EIPR1, S100Z, MRFAP1L1, SPATA20, RTN1, ESRRA, IPCEF1, HDLBP, DENND4C, ADA2, GRAMD2A, CD2AP, GPR150, STK38L, TFEC, GSG1, GLRX, ZBTB34, LRP5, FTCDNL1, ITGB4, LCLAT1, SCARB2, HSDL2, NID2, LDHA, ISCA1, CRPPA, NF1
